Gene lists read by software from the paper's tables and supplementary files (Rummagene). Names were converted to human gene symbols, whatever the organism studied; row order is not kept.

Genes (9): MXI1 ALDOA PDGFB EPO ANGPTL4 PKM CP BNIP3 ILK
Column: v1.xml-Table_1-Gene

Genes (28): CCN2 KITLG ANGPT2 EFNB2 EDNRB EPO ADORA2A EPHB4 ANGPT1 ADM ENG CCL2 FLT1 ADM2 APLN CXCL12 PGF ADORA2B LEP MDK EPOR PROK1 VEGFA ANGPTL4 CXCR4 EDN1 EFNA1 PDGFB
Column: v1.xml-Table_2-Gene

Genes (28): ENO2 TKTL2 HK1 HK2 BNIP3L LDHA GAPDH SLC16A3 PDK3 SLC2A1 ALDOC TKT SLC2A3 PDK1 PFKL PFKFB4 PGM1 PGM3 GPI SLC9A1 ENO1 ALDOA TPI1 PGAM1 PFKFB3 COX4I2 PGK1 BNIP3
Column: v1.xml-Table_3-Gene

Paper: PMC4696033
